Paper: PMC12381258
Source: Rummagene, which extracts columns of genes from supplementary tables. Genes are given as human symbols even where the study used another organism, and not in the table's order.

Column: 41467_2025_62894_MOESM1_ESM.pdf-18-Unnamed_0; 41467_2025_62894_MOESM1_ESM.pdf-19-Unnamed_0
Genes (29): DCAF17, SLC26A9, ETV3, PTPN22, DACH2, PRDM2, SDCCAG8, ITSN2, TMBIM1, PABIR3, IGSF1, GRM7, PDIK1L, GREB1, GPN1, MDM4, SEPTIN6, MSL3, SCP2, CD8A, IQSEC1, BCL11A, LPO, SYAP1, ST6GALNAC3, TP63, RMDN2, MTERF4, BCAN

Column: 41467_2025_62894_MOESM1_ESM.pdf-20-Unnamed_0; 41467_2025_62894_MOESM1_ESM.pdf-21-Unnamed_0
Genes (31): NDUFB4, POLR1C, NPM1, TAP2, CUX1, IPCEF1, GOPC, TCF7, TMEM243, CEP63, LEF1, KCNIP1, FGF1, MAGI1, ARSB, CMSS1, RAD1, GRM1, LYRM4, ECHDC1, PHTF2, JAKMIP1, NSD2, FBXL13, NGLY1, ABHD11, CDH18, P2RY14, MXD3, CCDC146, HMGN3

Column: 41467_2025_62894_MOESM1_ESM.pdf-22-Unnamed_0; 41467_2025_62894_MOESM1_ESM.pdf-23-Unnamed_0
Genes (32): IFT81, RET, LARP4, LRRC18, NAA16, ZNF438, RPS24, DCAF11, PHF20L1, SAMD12, CSGALNACT1, DHRS12, PTHLH, MLF2, ADRA1A, MAP6, H2AZ2, MRPL11, KIRREL3, RFC3, LRCH1, ASPH, DAZAP2, TBC1D15, SHMT2, CCDC62, DEPP1, LRTM2, CLEC12B, PSMA1, CRACR2A, PPP2R2D

Column: 41467_2025_62894_MOESM1_ESM.pdf-24-Unnamed_0; 41467_2025_62894_MOESM1_ESM.pdf-25-Unnamed_0
Genes (33): CDK10, GNAS, TBX1, EWSR1, SPPL2B, MTNAP1, DTNA, CD300LF, BTBD7, PTPN2, DIP2A, NDE1, PCK2, TRIM9, NF1, ZNF780A, DIDO1, CTNS, NFATC3, SPATA22, SON, FAM20A, TSR1, ACSS2, AARSD1, NDUFAF5, BRCA1, SNX21, BRF1, KRTAP10-7, DERL3, EVI2A, C22orf39

Column: 41467_2025_62894_MOESM6_ESM.xlsx-Figure_4-feature
Genes (115): CMSS1, DAZAP2, DIP2A, PHF20L1, RPS24, HMGN3, PTPN22, DERL3, RFC3, CDH18, ITSN2, RAD1, IFT81, MAGI1, TMEM243, TMBIM1, CCDC62, GREB1, EWSR1, CD8A, TBX1, GOPC, LRRC18, GPN1, C22orf39, FAM20A, RMDN2, TOM1, JAKMIP1, NDUFAF5, LYRM4, PSMA1, CLEC12B, PRDM2, LARP4, DIDO1, TBC1D15, PCK2, NAA16, LRCH1, IGSF1, MDM4, PHTF2, NSD2, CEP63, SLC26A9, FBXL13, RET, NGLY1, SNX21, TSR1, IQSEC1, MRPL11, ZNF780A, ETV3, FGF1, NPM1, CTNS, SAMD12, CDK10, BTBD7, IPCEF1, CUX1, EVI2A, CD300LF, CRACR2A, MTNAP1, NF1, TAP2, KIRREL3, CSGALNACT1, PTPN2, DEPP1, LPO, DCAF11, SDCCAG8, DACH2, TCF7, ZNF438, ST6GALNAC3, TRIM9, TP63, P2RY14, MAP6, POLR1C, MTERF4, GRM7, LEF1, MXD3, NDUFB4, ECHDC1, H2AZ2, BRF1, SHMT2, SPATA22, PABIR3, MSL3, DHRS12, KCNIP1, NDE1, SYAP1, GRM1, SPPL2B, PDIK1L, GNAS, CCDC146, LRTM2, KRTAP10-7, DTNA, DCAF17, PPP2R2D, SCP2, PTHLH, NFATC3, SON
